Paper: PMC3037403
Source: Rummagene, which extracts columns of genes from supplementary tables. Genes are given as human symbols even where the study used another organism, and not in the table's order.

Column: pone.0016979.s007.doc-0-Unnamed_0
Caption: selected so as to span exon-exon junctions to avoid detection of genomic DNA (see **Table S1**)  List of primers used in quantitative RT-PCR. Sequences of all primers used in qRT-PCR experiments are listed.(DOC)  Click here for additional data file
Genes (7): GAPDH, SPRY1, SOX7, ARHGEF12, MPRIP, VCL, PPIA
